Gene lists read by software from the paper's tables and supplementary files (Rummagene). Names were converted to human gene symbols, whatever the organism studied; row order is not kept.

Genes (215): S100A14 THBS1 BLACAT1 KLHDC7A LRIG1 CD22 SPARC GRAMD1B NOXO1 XXYLT1 PRKACB CYRIA ERV3-1 PRF1 NFIB ATP6V0A4 IGF2BP3 TMEM154 KRT13 NPTXR ITGB8 SCG2 DMRT1 S100A2 PLA2R1 ABCA1 EFCC1 TMEM125 LONRF2 SERPING1 VIM DLGAP1 EBI3 ECM1 STRC LOC112694756 NRP1 CD33 PDLIM5 CGREF1 MAST4 RND3 ACOX2 TMEM37 TTPA FSTL4 TNFRSF6B DCLK1 FOXQ1 CORO2B DNAJC5G IFI27 PRKCQ SDR16C5 VASH2 NLRP14 TRNP1 GPRIN2 NRIP1 LDB3 SLC1A1 MARCHF4 PKIB MINDY1 SH2D6 SATB1 SULT1A4 ZSWIM5 DMRTA2 SULF2 DLC1 TPTEP2-CSNK1E ANKRD1 SLC25A45 KRT31 AFAP1L2 ZNF91 BCL2L2-PABPN1 CDH1 DNAH2 ZNF607 CYP2E1 SERPINA1 ABHD14A-ACY1 KCNK3 C3 SLC6A20 AS3MT BEND6 ADM AP1M2 CLIC3 PARP10 MYRFL CPQ CYB5R2 GPR75-ASB3 LNX1 HTR7 ABCC2 SAMD12 GALNT3 ATP8B1 KIF26B ZNF493 ZNF761 DEGS2 ACSL5 MLLT11 RNASE1 GPNMB MAN1A1 TSPAN1 GABRE ZBTB18 DNAJC25-GNG10 NES TNS2 S100A4 EPHA4 ALDH1A3 AKT3 ANXA9 RDH5 IFI35 AREG SULT1C2 SEMA3B TMEM170B TAS2R4 HMGN5 PCDHAC2 AGAP5 CREB3L1 PCDHB14 MBNL3 SPX SEMA3A IFI6 PEDS1-UBE2V1 RETREG1 KRT7 VWA7 MAL2 SYK EGF CD68 BICDL2 SMAD7 THBS3 EHF APOBEC3H SLC15A1 KLK6 ATP2C2 RPL36A-HNRNPH2 SNCG ETFBKMT HYAL1 RBM24 C2 ZNF566 B4GALT6 TVP23C-CDRT4 BST2 SULT1A3 PLEKHA6 APOBEC3G ZC3H6 ZNF391 MDGA1 EPHA8 CNTNAP2 ILDR2 LGALS9 DPYSL3 IGFBP3 FXYD3 ADAM19 GGT1 IFIT3 ARHGEF6 TMT1A KATNAL2 RAPGEF4 RIMS2 IFIT1 NEURL1 C1orf116 S100A3 SERPINF1 LRRC46 S100A5 HSPB8 FOXA2 CHURC1-FNTB SAT1 QPRT TGFB2 ZBED2 SLC16A6 ZNF704 ZNF608 BCL11A GPR143 TACSTD2 CAPN6 ZNF765-ZNF761 ARX RASGRF1 MITF ZNF816-ZNF321P ANK3 INAVA C1orf210
Column: 41598_2023_46923_MOESM2_ESM.xlsx-Fig5A_and_B-Gene_Symbol
Caption: Supplementary Information 2

Genes (5): ITGB8 ALDH1A3 CD33 SMAD7 FXYD3
Column: 41598_2023_46923_MOESM2_ESM.xlsx-Fig5C-Expression_of_SETD5_target_genes_in_SETD5_KD_HCT116; 41598_2023_46923_MOESM2_ESM.xlsx-Fig5C-Unnamed_7
Caption: Supplementary Information 2

Genes (6): PROM1 CD33 ALDH1A3 ITGB8 CD44 FXYD3
Column: 41598_2023_46923_MOESM2_ESM.xlsx-Fig5F-ChIP-seq_with_RNA_pol2_Ab_in_SETD5_KD_HCT116
Caption: Supplementary Information 2

Genes (5): LGR5 ESRRB PROM1 DKK1 CTRL
Column: 41598_2023_46923_MOESM2_ESM.xlsx-Fig6C-Unnamed_25
Caption: Supplementary Information 2

Paper: PMC10646014
